Source: Rummagene, which extracts columns of genes from supplementary tables. Genes are given as human symbols even where the study used another organism, and not in the table's order.

Genes (667): AACS, AAMDC, ABAT, ABHD11, ACAD10, ACADL, ACBD4, ACCS, ACOX3, ACSF2, ACTA2, ACTG2, ADAM33, ADAMTS10, ADAMTS15, ADAMTSL4, ADAMTSL5, ADCY4, ADCY6, ADGRA2, ADGRF4, ADGRF5, ADHFE1, AFDN, AGER, AIF1L, AKAP7, ALOX12, ALOX15B, ALS2CL, AMT, AMY2B, ANGPTL1, ANKS6, ANO10, ANO8, ANXA9, AQP1, AQP3, ARGLU1, ARHGAP28, ARHGEF10L, ARHGEF11, ARHGEF15, ARHGEF19, ARHGEF40, ARMCX6, ARRDC4, ARSD, ARVCF, ASAP3, ASPSCR1, ATF7, ATN1, ATOH8, ATP4A, AUTS2, B3GLCT, BACE1, BACE2, BBS5, BCAM, BCL6B, BEND7, BGN, BOC, BORCS7, BPHL, BTC, BTD, C15orf62, C19orf18, C6, C8orf82, CACFD1, CACNA1D, CALCOCO1, CALCRL, CAPS, CARD14, CASKIN2, CASTOR1, CASZ1, CCDC120, CCDC149, CCDC8, CCDC9, CCDC9B, CCNG2, CD151, CD34, CD9, CDC42BPG, CDC42EP1, CDH4, CDK20, CDK9, CEL, CELA2A, CELA2B, CELA3A, CELA3B, CEP68, CERS4, CFAP410, CFAP91, CGNL1, CHMP4C, CHPF, CHPT1, CILK1, CIRBP, CLN3, CLPS, CLTB, CNFN, CNN1, CNNM3, COL9A3, COLQ, COQ6, COQ8A, CPA1, CPA2, CPB1, CPNE2, CPXM1, CRADD, CRELD1, CRNN, CROCC, CRYBA2, CSGALNACT1, CSRP1, CSTA, CTDSP2, CTF1, CTNNBIP1, CTRB1, CTRB2, CTRL, CTSO, CUEDC1, CYB561, CYP4B1, CYP4F12, CYP4X1, CYSLTR2, CYSRT1, CYYR1, DAB2IP, DACT2, DAPK1, DAPK2, DDAH2, DDR1, DDX17, DENND2B, DEPTOR, DERL3, DHRS12, DHRS4L2, DIO2, DISP1, DLG3, DLL1, DMAP1, DNAAF9, DNASE1L1, DNER, DOCK1, DOCK6, DOK4, DRC3, DRC8, DSTN, DUOX1, DUOXA1, EBF4, ECHDC2, EDNRA, EDNRB, EFNB1, EFS, EGFL7, EGFL8, EHMT2, EIF4EBP3, ELL2, EMCN, EMP2, ENGASE, EPHA2, EPHB3, EPHX2, EPN2, EPS8L2, ESAM, ETFB, ETV1, EVA1C, EVC, EXD2, FAM110B, FAM110C, FAM114A1, FAM167B, FAM20C, FAM25A, FAM3A, FARP1, FASN, FASTK, FBRSL1, FBXL7, FBXW4, FEV, FGD5, FGFR2, FGFR3, FHIP1B, FLRT2, FLT4, FMO2, FNBP1L, FOLR1, FREM1, FRMD4B, FZD1, GADD45G, GAL3ST4, GALNT12, GALNT16, GAREM1, GAS6, GATAD1, GFRA1, GLIS2, GMPPA, GNAS, GNG7, GNMT, GORASP1, GP2, GPR108, GPT2, GRAMD4, GSTM2, GSTT2, GTF2IRD2, GTF2IRD2B, H2AJ, H6PD, HEYL, HFE, HGSNAT, HIF3A, HM13, HOGA1, HOXA2, HOXA4, HOXB3, HOXB8, HS6ST1, HSPA12B, HSPB1, HYAL2, IFI27, IFT140, IFT27, IGSF3, IGSF5, IL11RA, IL33, IL34, IL36R, INAFM2, ING4, INKA1, INS, INSR, IQCK, IRX3, ITGA11, ITGA9, JAM2, JMJD8, KANK2, KANK3, KCNK6, KCNMB1, KCNQ1, KCTD14, KCTD15, KCTD3, KIAA1217, KIAA1671, KIAA1755, KLC4, KLF8, KLHL42, KLK1, KLKB1, KREMEN1, KRT13, KRT4, KRT6A, LAMB2, LARGE2, LCAT, LDHD, LDLRAD2, LDLRAD3, LHB, LIPF, LMF1, LMF2, LMO7, LOXL3, LPAR6, LPIN3, LRFN3, LRIG3, LRRC75B, LTBP4, LUC7L, LURAP1, LYRM9, MAB21L2, MAF, MAF1, MAML1, MAML3, MAN1C1, MAN2B2, MAOA, MAP3K6, MAPK13, MARCHF3, MAU2, MBD6, MCF2L, MEAK7, MEIS1, MEIS2, MFAP4, MFGE8, MGAT1, MIB2, MICOS13, MID2, MINDY1, MLXIP, MOB2, MPZL2, MRGPRF, MSANTD2, MTCL2, MTERF2, MTIF3, MTLN, MTSS1, MUC1, MUC20, MXD4, MYCT1, MYLK, MYO1C, NCAM1, NDST1, NDUFA3, NECTIN1, NES, NET1, NEURL1B, NFIB, NGF, NHERF2, NINL, NIPAL2, NKD1, NMRK1, NOL3, NOL4L, NOTCH3, NPAS2, NPDC1, NPHP3, NPNT, NPY5R, NUDT4, NUDT8, NXN, NYNRIN, OBSL1, OPLAH, P2RX4, PAIP2B, PALMD, PAPLN, PATZ1, PAX8, PCBP4, PCDH12, PCDHB14, PCDHB15, PDGFRB, PDK2, PDZRN3, PER1, PEX6, PGAP3, PGGHG, PHKG1, PHLDA1, PHLDB3, PHYHD1, PKDCC, PKHD1L1, PLA2G1B, PLA2G4B, PLA2R1, PLCD1, PLCH2, PLD2, PLEKHH3, PLEKHM1, PLIN3, PLIN5, PLSCR4, PLVAP, PLXDC1, PLXNA2, PLXNB1, PNLIP, POLI, POLL, PON3, PPP1R12C, PPP1R13L, PPP1R16A, PRDM11, PRKG1, PRR12, PRSS1, PRSS3, PRX, PTGR3, PTGS1, PTOV1, PTPN21, PTPRF, PWWP2B, PYGB, PYROXD2, RABL2B, RAI2, RALGPS1, RAMP2, RAMP3, RAPGEF3, RAPGEFL1, RASIP1, RASSF4, RBM43, REG1A, REG1B, REG3G, RGL3, RGS11, RGS12, RHCG, RILP, RNF128, RNF144A, RNF146, RNF150, RNLS, ROBO3, ROR2, RORC, RPH3AL, RRBP1, RSAD1, RTL8A, RTL8B, S1PR3, SASH1, SCGB3A1, SCNN1A, SCRN2, SCUBE3, SDSL, SELENON, SEMA3D, SEMA4G, SERINC2, SERPINA3, SERPINB6, SGSH, SH3BP4, SH3PXD2A, SH3YL1, SHISA3, SHROOM1, SHROOM3, SHROOM4, SIDT2, SIPA1L2, SIRT3, SKIDA1, SLC12A7, SLC16A14, SLC18A2, SLC20A2, SLC22A31, SLC25A25, SLC25A27, SLC25A28, SLC26A11, SLC27A1, SLC2A9, SLC30A2, SLC35C1, SLC35E2B, SLC37A1, SLC44A3, SLC49A3, SLC5A8, SLCO2A1, SMAD9, SMTN, SOBP, SOD3, SOWAHC, SOX7, SPECC1L, SPRR1A, SPRR3, SPRY1, SRRM2, SSBP2, SSC4D, SST, ST3GAL1, ST3GAL5, ST3GAL6, STAP2, STK36, SUOX, SYCN, TAB1, TACSTD2, TAMALIN, TANC1, TBC1D16, TBC1D4, TBC1D8, TCTN1, TEAD3, TEK, TENM4, TG, THNSL2, THSD1, THSD4, TIE1, TK2, TLE2, TM9SF1, TMBIM1, TMED3, TMEM127, TMEM134, TMEM150C, TMEM200C, TMEM205, TMEM254, TMEM255B, TMEM259, TMEM43, TMEM74B, TMT1A, TNFRSF11B, TNFRSF19, TNFSF12, TNFSF13, TNRC18, TNS2, TOB2, TPCN1, TRABD2B, TRAK2, TRIM2, TRIM74, TRIOBP, TRIP10, TRPT1, TSC2, TSNARE1, TSPAN12, TSPAN18, TTC23, TTLL3, TUG1, UNC13B, USP20, USP40, VASN, VEGFC, VPS16, VPS37B, VPS37D, VPS9D1, VSIG10L, VSTM4, VWA1, WASHC1, WDR13, WDR6, WDR86, WNT11, YIPF2, ZBED3, ZBED5, ZBED8, ZBTB12, ZBTB22, ZBTB7C, ZBTB8A, ZDHHC1, ZDHHC11B, ZDHHC15, ZDHHC17, ZFHX4, ZFP2, ZFP3, ZFTRAF1, ZMAT1, ZMIZ1, ZNF133, ZNF154, ZNF311, ZNF32, ZNF320, ZNF334, ZNF33B, ZNF362, ZNF471, ZNF496, ZNF512, ZNF514, ZNF517, ZNF568, ZNF608, ZNF627, ZNF662, ZNF69, ZNF704, ZNF710, ZNF76, ZNF827, ZNF83, ZNF844, ZNF862, ZSCAN18, ZSCAN31
Column: mmc4.xlsx-Adrenal_DOWN-Ensembl_Gene_ID

Genes (673): AACS, AAMDC, ABAT, ABHD11, ACAD10, ACADL, ACBD4, ACCS, ACOX3, ACSF2, ACTA2, ACTG2, ADAM33, ADAMTS10, ADAMTS15, ADAMTSL4, ADAMTSL5, ADCY4, ADCY6, ADGRA2, ADGRF4, ADGRF5, ADHFE1, AFDN, AGER, AIF1L, AKAP7, ALOX12, ALOX15B, ALS2CL, AMT, AMY2B, ANGPTL1, ANKS6, ANO10, ANO8, ANXA9, AQP1, AQP3, ARGLU1, ARHGAP28, ARHGEF10L, ARHGEF11, ARHGEF15, ARHGEF19, ARHGEF40, ARMCX6, ARRDC4, ARSD, ARVCF, ASAP3, ASPSCR1, ATF7, ATN1, ATOH8, ATP4A, AUTS2, B3GLCT, BACE1, BACE2, BBS5, BCAM, BCL6B, BEND7, BGN, BOC, BORCS7, BPHL, BTC, BTD, C15orf62, C19orf18, C6, C8orf82, CACFD1, CACNA1D, CALCOCO1, CALCRL, CAPS, CARD14, CASKIN2, CASTOR1, CASZ1, CCDC120, CCDC149, CCDC8, CCDC9, CCDC9B, CCNG2, CD151, CD34, CD9, CDC42BPG, CDC42EP1, CDH4, CDK20, CDK9, CEL, CELA2A, CELA2B, CELA3A, CELA3B, CEP68, CERS4, CFAP410, CFAP91, CGNL1, CHMP4C, CHPF, CHPT1, CILK1, CIRBP, CLN3, CLPS, CLTB, CNFN, CNN1, CNNM3, COL9A3, COLQ, COQ6, COQ8A, CPA1, CPA2, CPB1, CPNE2, CPXM1, CRADD, CRELD1, CRNN, CROCC, CRYBA2, CSGALNACT1, CSRP1, CSTA, CTDSP2, CTF1, CTNNBIP1, CTRB1, CTRB2, CTRL, CTSO, CUEDC1, CYB561, CYP4B1, CYP4F12, CYP4X1, CYSLTR2, CYSRT1, CYYR1, DAB2IP, DACT2, DAPK1, DAPK2, DDAH2, DDR1, DDX17, DENND2B, DEPTOR, DERL3, DHRS12, DHRS4, DIO2, DISP1, DLG3, DLL1, DMAP1, DNAAF9, DNASE1L1, DNER, DOCK1, DOCK6, DOK4, DRC3, DRC8, DSTN, DUOX1, DUOXA1, EBF4, ECHDC2, EDNRA, EDNRB, EFNB1, EFS, EGFL7, EGFL8, EHMT2, EIF4EBP3, ELL2, EMCN, EMP2, ENGASE, EPHA2, EPHB3, EPHX2, EPN2, EPS8L2, ESAM, ETFB, ETV1, EVA1C, EVC, EXD2, FAM110B, FAM110C, FAM114A1, FAM167B, FAM20C, FAM25A, FAM3A, FARP1, FASN, FASTK, FBRSL1, FBXL7, FBXW4, FEV, FGD5, FGFR2, FGFR3, FHIP1B, FLRT2, FLT4, FMO2, FNBP1L, FOLR1, FREM1, FRMD4B, FZD1, GADD45G, GAL3ST4, GALNT12, GALNT16, GAREM1, GAS6, GATAD1, GFRA1, GJA5, GLIS2, GMPPA, GNAS, GNG7, GNMT, GORASP1, GP2, GPR108, GPT2, GRAMD4, GSTM2, GSTT2, GTF2IRD2, GTF2IRD2B, H2AJ, H6PD, HEYL, HFE, HGSNAT, HIF3A, HM13, HOGA1, HOXA2, HOXA4, HOXB3, HOXB8, HS6ST1, HSPA12B, HSPB1, HYAL2, IFI27, IFT140, IFT27, IGSF3, IGSF5, IL11RA, IL33, IL34, IL36R, ING4, INKA1, INS, INSR, IQCK, IRX3, ITGA11, ITGA9, JAM2, JMJD7-PLA2G4B, JMJD8, KANK2, KANK3, KCNK6, KCNMB1, KCNQ1, KCTD14, KCTD15, KCTD3, KIAA1217, KIAA1671, KIAA1755, KLC4, KLF8, KLHL42, KLK1, KLKB1, KREMEN1, KRT13, KRT4, KRT6A, LAMB2, LARGE2, LCAT, LDHD, LDLRAD2, LDLRAD3, LHB, LIPF, LMF1, LMF2, LMO7, LOXL3, LPAR6, LPIN3, LRFN3, LRIG3, LRRC75B, LTBP4, LUC7L, LURAP1, LYRM9, MAB21L2, MAF, MAF1, MAGIX, MAML1, MAML3, MAN1C1, MAN2B2, MAOA, MAP3K6, MAPK13, MARCKS, MAU2, MBD6, MCF2L, MEAK7, MEIS1, MEIS2, MFAP4, MFGE8, MGAT1, MIB2, MICOS13, MID2, MINDY1, MLXIP, MMP28, MOB2, MPZL2, MRGPRF, MSANTD2, MTCL2, MTERF2, MTIF3, MTLN, MTSS1, MUC1, MUC20, MXD4, MYCT1, MYLK, MYO1C, NCAM1, NDST1, NDUFA3, NECTIN1, NES, NET1, NEURL1B, NFIB, NGF, NHERF2, NINL, NIPAL2, NKD1, NMRK1, NOL3, NOL4L, NOTCH3, NPAS2, NPDC1, NPHP3, NPNT, NPY5R, NUDT18, NUDT4, NUDT8, NXN, NYNRIN, OBSL1, OPLAH, P2RX4, PAIP2B, PALMD, PAPLN, PATZ1, PAX8, PCBP4, PCDH12, PCDHB14, PCDHB15, PDGFRB, PDK2, PDZRN3, PER1, PEX6, PGAP3, PGGHG, PHKG1, PHLDA1, PHLDB3, PHYHD1, PKDCC, PKHD1L1, PLA2G1B, PLA2R1, PLCD1, PLCH2, PLD2, PLEKHH3, PLEKHM1, PLIN3, PLIN5, PLSCR4, PLVAP, PLXDC1, PLXNA2, PLXNB1, PNLIP, POLI, POLL, PON3, PPP1R12C, PPP1R13L, PPP1R16A, PRDM11, PRICKLE4, PRKG1, PRR12, PRSS1, PRSS3, PRSS50, PRX, PTGR3, PTGS1, PTOV1, PTPN21, PTPRF, PWWP2B, PYGB, PYROXD2, RABL2B, RAI2, RALGPS1, RAMP2, RAMP3, RAPGEF3, RAPGEFL1, RASIP1, RASSF4, RBM43, REG1A, REG1B, REG3G, RGL3, RGS11, RGS12, RHCG, RILP, RNF128, RNF144A, RNF146, RNF150, RNLS, ROBO3, ROR2, RORC, RPH3AL, RRBP1, RSAD1, RTL8A, RTL8B, S1PR3, SASH1, SCGB3A1, SCNN1A, SCRN2, SCUBE3, SDSL, SELENON, SEMA3D, SEMA4G, SERINC2, SERPINA3, SERPINB6, SGSH, SH3BP4, SH3PXD2A, SH3YL1, SHISA3, SHROOM1, SHROOM3, SHROOM4, SIDT2, SIPA1L2, SIRT3, SKIDA1, SLC12A7, SLC16A14, SLC18A2, SLC20A2, SLC22A31, SLC25A25, SLC25A27, SLC25A28, SLC26A11, SLC27A1, SLC2A9, SLC30A2, SLC35C1, SLC35E2B, SLC37A1, SLC44A3, SLC49A3, SLC5A8, SLCO2A1, SMAD9, SMTN, SOBP, SOD3, SOWAHC, SOX7, SPECC1L, SPRR1A, SPRR3, SPRY1, SRRM2, SSBP2, SSC4D, SST, ST3GAL1, ST3GAL5, ST3GAL6, STAP2, STK36, SUOX, SYCN, TAB1, TACSTD2, TAMALIN, TANC1, TBC1D16, TBC1D4, TBC1D8, TCTN1, TEAD3, TEK, TENM4, TG, THNSL2, THSD1, THSD4, TIE1, TK2, TLE2, TM9SF1, TMBIM1, TMED3, TMEM127, TMEM134, TMEM150C, TMEM200C, TMEM205, TMEM254, TMEM255B, TMEM259, TMEM43, TMEM74B, TMT1A, TNFRSF11B, TNFRSF19, TNFSF12, TNFSF13, TNRC18, TNS2, TOB2, TPCN1, TRABD2B, TRAK2, TRIM2, TRIM74, TRIOBP, TRIP10, TRPT1, TSC2, TSNARE1, TSPAN12, TSPAN18, TTC23, TTLL3, TUG1, UNC13B, USP20, USP40, VASN, VEGFC, VPS16, VPS37B, VPS37D, VPS9D1, VSIG10L, VSTM4, VWA1, WDR13, WDR6, WDR86, WNT11, YIPF2, ZBED3, ZBED5, ZBED8, ZBTB12, ZBTB22, ZBTB7C, ZBTB8A, ZDHHC1, ZDHHC11B, ZDHHC15, ZDHHC17, ZFHX4, ZFP2, ZFP3, ZFTRAF1, ZMAT1, ZMIZ1, ZNF117, ZNF133, ZNF154, ZNF311, ZNF32, ZNF320, ZNF334, ZNF33B, ZNF362, ZNF471, ZNF496, ZNF512, ZNF514, ZNF517, ZNF568, ZNF608, ZNF627, ZNF658, ZNF662, ZNF69, ZNF704, ZNF710, ZNF76, ZNF827, ZNF83, ZNF844, ZNF862, ZSCAN18, ZSCAN31
Column: mmc4.xlsx-Adrenal_DOWN-Gene_Symbol

Genes (645): ABCA7, ABCC10, ABCC3, ABHD16A, ABHD17A, ABI3, ABTB1, ACAD10, ACAP1, ACBD6, ACCS, ACSF3, ADA2, ADAM8, ADAMTS10, ADAP2, ADCY7, ADGRE5, AIF1, AKNA, ALDH3B1, ALOX5, ALOX5AP, AMDHD2, AMPD3, ANKDD1A, ANKRD13D, ANKS3, AP1G2, AP5B1, AP5Z1, APBA3, APBB1IP, APBB3, APOBR, APOL2, APOL3, ARAP1, ARHGAP27, ARHGAP30, ARHGAP4, ARHGAP45, ARHGAP9, ARHGDIB, ARHGEF1, ARHGEF18, ARID5A, ARPC1B, ARPC3, ARPC5, ARRB2, ASCC2, ASIC3, ATG16L2, ATP2A3, ATXN7L2, B2M, BCL2A1, BID, BIN2, BIN3, BORCS8, BRF1, BTBD19, BTG1, BTN3A2, BTN3A3, C19orf38, C1RL, C1orf162, C2orf92, C3AR1, C3orf62, C5AR1, CALHM2, CALHM6, CAPN10, CARD11, CARD9, CASP10, CBFA2T3, CCDC159, CCDC57, CCDC61, CCDC69, CCDC88B, CCM2, CCNL1, CCNL2, CCR1, CCR2, CCR5, CD14, CD1D, CD2, CD274, CD300A, CD300C, CD300E, CD300LF, CD33, CD37, CD3E, CD4, CD5, CD52, CD53, CD6, CD68, CD72, CD74, CD84, CD86, CDAN1, CDC42SE1, CDK10, CDK11A, CDK3, CEACAM4, CELF2, CERKL, CFP, CHFR, CHKB, CHST11, CIDEB, CIITA, CIMAP1B, CLASRP, CLCF1, CLEC12A, CLEC4A, CLEC4E, CLEC7A, CLN3, CMTM7, CNPY3, CORO1A, CORO7, COTL1, CRIP1, CROCC, CRTC2, CSAD, CSF2RB, CSK, CST7, CTSS, CXCR4, CYB561A3, CYB561D1, CYBA, CYBB, CYBC1, CYSLTR1, CYTH1, CYTH4, CYTIP, DBNL, DDX39B, DEF6, DEF8, DENND1C, DENND2D, DENND3, DGKQ, DGLUCY, DHX34, DHX58, DNAH1, DOCK2, DOCK6, DOK2, DOK3, DPEP2, EFHD2, EGFL8, EGLN2, ELL, EMB, EML3, ENGASE, ENOSF1, ERCC5, EVI2A, EVI2B, EVL, EXD3, EZH1, FAM156B, FAM193B, FAM78A, FBXO6, FCER1G, FCGR2B, FCGR3A, FCGR3B, FCHO1, FCHSD1, FCMR, FCN1, FCSK, FERMT3, FES, FGD2, FGD3, FGR, FHIP2B, FKBP11, FKBP15, FLI1, FLT3LG, FMNL1, GALNS, GGA1, GGA3, GIMAP2, GIMAP6, GLI4, GLIPR2, GMFG, GMIP, GNAI2, GNLY, GOLGA8A, GPBAR1, GPR132, GPSM3, GRK2, GRK6, GSDMD, GSTK1, GTF2IRD2, GTF2IRD2B, GZMH, GZMK, HCK, HCLS1, HCST, HDAC10, HELZ2, HEMK1, HEXD, HIP1R, HK3, HLA-A, HLA-B, HLA-C, HLA-DMA, HLA-DMB, HLA-DPA1, HLA-DPB1, HLA-DQA2, HLA-DQB1, HLA-DRB1, HLA-DRB5, HLA-E, HLA-F, HLA-G, HSF4, HVCN1, ICAM2, ICAM3, IDUA, IFFO1, IFI16, IFI30, IFNAR2, IFNGR2, IGSF6, IKBKB, IL10RA, IL10RB, IL12RB1, IL16, IL17RA, IL18BP, IL27RA, IL2RG, IL4R, INPP5D, IRAK3, IRAK4, IRF2, IRF3, IRF9, ISG20, ITGAL, ITGAM, ITGAX, ITGB2, JADE2, JAK3, KAT2A, KCNAB2, KCNE3, KDM4B, KIAA0040, KLHL6, KLRB1, L3MBTL1, LAIR1, LAPTM5, LAT, LAT2, LCP1, LCP2, LFNG, LGALS9, LILRA2, LILRA5, LILRA6, LILRB1, LILRB2, LILRB3, LILRB4, LIMD2, LIME1, LIN37, LITAF, LMF1, LOC124902694, LPAR2, LRCH4, LRRC25, LRRK1, LSP1, LST1, LTB, LTB4R, LTB4R2, LTO1, LY6G5B, LY96, LYN, LYZ, LZTR1, MAN2B1, MAN2C1, MAP3K11, MAP3K14, MAP3K8, MAU2, MCEMP1, MFNG, MIB2, MICAL1, MICALL2, MILR1, MKNK1, MMP9, MOB3A, MOB3C, MPEG1, MPPE1, MR1, MS4A6A, MSL1, MTCP1, MX2, MYD88, MYO15B, MYO1F, MYO1G, MYO9B, N4BP2L1, NAAA, NADK, NADSYN1, NAGK, NBEAL2, NCF1, NCF2, NCF4, NCKAP1L, NDST2, NEIL1, NFAM1, NINJ2, NKG7, NLRC3, NLRC5, NLRP1, NLRP3, NMI, NOD2, NOXA1, NPIPA1, NPIPA5, NPIPB12, NPIPB5, NPL, NRROS, OGFR, ORAI3, OSCAR, OSTF1, OXER1, P2RX1, P2RX7, P2RY13, PAM16, PARP10, PARVG, PBX2, PCED1B, PGS1, PHF11, PHF21A, PHYKPL, PIGG, PIK3AP1, PIK3CD, PIK3IP1, PIK3R5, PILRA, PILRB, PLA2G6, PLAAT4, PLBD1, PLCB2, PLEK, PLEKHO1, PLEKHO2, PLSCR3, PNKP, POLM, POU2F2, PPM1M, PPP1R18, PRAM1, PREX1, PRF1, PRKCD, PRKD2, PRPF40B, PRSS53, PSD4, PSMB10, PSMB8, PSMB9, PSTPIP1, PTAFR, PTGER2, PTGIR, PTK2B, PTPN18, PTPN6, PTPN7, PTPRCAP, PTPRE, PYCARD, PYROXD2, QPCT, QTGAL, RAB24, RAB27A, RAB37, RAB43, RAB4B, RABEP2, RABL2A, RAC2, RASA3, RASAL3, RASGRP2, RASGRP4, RASSF2, RASSF3, RCSD1, RELT, RENBP, RGL2, RGL4, RGS14, RGS19, RHBDF2, RHOG, RIN3, RIPK3, RNASE6, RNASEK, RNASET2, RNF166, RNF207, RNF31, RPS6KA1, RTP4, S100A12, S1PR4, SAMHD1, SAMSN1, SAPCD1, SASH3, SBNO2, SCARF1, SCIMP, SEC31B, SECTM1, SELL, SELPLG, SEMA4A, SEMA4D, SFI1, SGSH, SH2D2A, SH2D3C, SH3BGRL3, SH3BP1, SH3BP2, SH3TC1, SHFL, SHKBP1, SIGIRR, SIGLEC10, SIGLEC14, SIGLEC7, SIGLEC9, SIPA1, SIRPB2, SLC11A1, SLC12A9, SLC15A3, SLC25A45, SLC27A3, SLC37A2, SLC45A4, SLC49A3, SLC8B1, SLC9A8, SMAP2, SNAP23, SNX10, SNX20, SPATA13, SPI1, SRGN, STAB1, STARD5, STAT2, STAT5B, STAT6, STK10, STRADA, STRADB, STX11, STX16, STXBP2, SULT1A1, SYK, SYTL1, SZT2, TAFAZZIN, TAGAP, TAP1, TAPBP, TAPBPL, TASL, TBC1D10C, TBC1D22A, TBXAS1, TCF7, TCIRG1, TEP1, TEPSIN, TGFB1, THEMIS2, TIPE2, TLE3, TLR2, TLR4, TMC6, TMC8, TMCO6, TMEM106A, TMEM140, TMEM175, TMEM234, TMEM273, TMEM44, TMEM71, TMEM91, TNFAIP2, TNFAIP3, TNFRSF14, TNFRSF1B, TNFRSF25, TNFSF12, TNFSF13B, TNFSF14, TNFSF8, TNK2, TPCN2, TRADD, TRAF3IP3, TRAPPC14, TRERF1, TREX2, TRIM21, TRIM25, TSNARE1, TTLL3, TUBGCP6, TYK2, TYMP, TYROBP, U2AF1L4, UAP1L1, UBA7, UCN, UNC119, UNC13D, UNC93B1, UPK3BL1, USF1, USP35, USP4, UVSSA, VASP, VENTX, VMAC, VPS9D1, VSIR, WAS, WBP1, WDFY4, WIPF1, XPO6, YJU2B, YPEL3, ZAP70, ZBTB48, ZFTRAF1, ZGLP1, ZGPAT, ZNF133, ZNF276, ZNF333, ZNF467, ZNF76, ZNF83, ZNF839, ZNF862, ZRSR2, ZXDC
Column: mmc4.xlsx-Bloodvessel_UP-Ensembl_Gene_ID

Genes (648): ABCA7, ABCC10, ABCC3, ABHD16A, ABHD17A, ABI3, ABTB1, ACAD10, ACAP1, ACCS, ACSF3, ADA2, ADAM8, ADAMTS10, ADAP2, ADCY7, AGAP4, AIF1, AKNA, ALDH3B1, ALOX5, ALOX5AP, AMDHD2, AMPD3, ANKDD1A, ANKRD13D, ANKS3, AP1G2, AP5B1, AP5Z1, APBA3, APBB1IP, APBB3, APOBR, APOL2, APOL3, ARAP1, ARHGAP27, ARHGAP30, ARHGAP4, ARHGAP45, ARHGAP9, ARHGDIB, ARHGEF1, ARHGEF18, ARID5A, ARPC1B, ARPC3, ARPC5, ARRB2, ASCC2, ASIC3, ATG16L2, ATP2A3, ATXN7L2, B2M, BCL2A1, BID, BIN2, BIN3, BORCS8, BORCS8-MEF2B, BRF1, BTBD19, BTG1, BTN3A2, BTN3A3, C19orf38, C1RL, C1orf162, C2orf92, C3AR1, C3orf62, C5AR1, CALHM2, CALHM6, CAPN10, CARD11, CARD9, CASP10, CBFA2T3, CCDC159, CCDC57, CCDC61, CCDC69, CCDC88B, CCL5, CCM2, CCNL1, CCNL2, CCR1, CCR2, CCR5, CD14, CD1D, CD2, CD274, CD300A, CD300C, CD300E, CD300LF, CD33, CD37, CD3E, CD4, CD5, CD52, CD53, CD6, CD68, CD72, CD74, CD84, CD86, CDAN1, CDC42SE1, CDK10, CDK11B, CDK3, CEACAM4, CELF2, CERKL, CFP, CHFR, CHKB, CHST11, CIDEB, CIITA, CIMAP1B, CLASRP, CLCF1, CLEC12A, CLEC4A, CLEC4E, CLEC7A, CLN3, CMTM7, CNPY3, CORO1A, CORO7, COTL1, CRIP1, CROCC, CRTC2, CSAD, CSF2RB, CSK, CST7, CTSS, CXCR4, CYB561A3, CYB561D1, CYBA, CYBB, CYBC1, CYSLTR1, CYTH1, CYTH4, CYTIP, DBNL, DDX39B, DEF6, DEF8, DENND1C, DENND2D, DENND3, DGKQ, DGLUCY, DHX34, DHX58, DNAH1, DOCK2, DOCK6, DOK2, DOK3, DPEP2, EFHD2, EGFL8, EGLN2, ELL, EMB, EML3, ENGASE, ENOSF1, ERCC5, EVI2A, EVI2B, EVL, EXD3, EZH1, F8A1, FAM156A, FAM193B, FAM78A, FBXO6, FCER1G, FCGR2B, FCGR3A, FCGR3B, FCHO1, FCHSD1, FCMR, FCN1, FCSK, FERMT3, FES, FGD2, FGD3, FGR, FHIP2B, FKBP11, FKBP15, FLI1, FLT3LG, FMNL1, GALNS, GGA1, GGA3, GIMAP2, GIMAP6, GLI4, GLIPR2, GMFG, GMIP, GNAI2, GNLY, GOLGA8A, GPBAR1, GPR132, GPSM3, GRK2, GRK6, GSDMD, GSTK1, GTF2IRD2, GTF2IRD2B, GZMH, GZMK, HCK, HCLS1, HCST, HDAC10, HELZ2, HEMK1, HEXD, HIP1R, HK3, HLA-A, HLA-B, HLA-C, HLA-DMA, HLA-DMB, HLA-DPA1, HLA-DPB1, HLA-DQA2, HLA-DQB1, HLA-DRB1, HLA-DRB5, HLA-E, HLA-F, HLA-G, HSF4, HVCN1, ICAM2, ICAM3, IDUA, IFFO1, IFI16, IFI30, IFNAR2, IFNGR2, IGSF6, IKBKB, IKBKE, IL10RA, IL10RB, IL12RB1, IL16, IL17RA, IL18BP, IL27RA, IL2RG, IL4R, INPP5D, IRAK3, IRAK4, IRF2, IRF3, IRF9, ISG20, ITGAL, ITGAM, ITGAX, ITGB2, JADE2, JAK3, KAT2A, KCNAB2, KCNE3, KDM4B, KIAA0040, KLHL6, KLRB1, L3MBTL1, LAIR1, LAPTM5, LAT, LAT2, LCP1, LCP2, LFNG, LGALS9, LILRA2, LILRA5, LILRB1, LILRB2, LILRB3, LILRB4, LIMD2, LIME1, LIN37, LITAF, LMF1, LPAR2, LRCH4, LRRC25, LRRK1, LSP1, LST1, LTB, LTB4R, LTB4R2, LTO1, LY6G5B, LY96, LYN, LYZ, LZTR1, MAN2B1, MAN2C1, MAP3K11, MAP3K8, MAU2, MCEMP1, MFNG, MIB2, MICAL1, MICALL2, MILR1, MKNK1, MMP9, MOB3A, MOB3C, MPEG1, MPPE1, MR1, MS4A6A, MSL1, MTCP1, MX2, MYD88, MYO15B, MYO1F, MYO1G, MYO9B, N4BP2L1, NAAA, NADK, NADSYN1, NAGK, NBEAL2, NCF1, NCF2, NCF4, NCKAP1L, NDST2, NEIL1, NFAM1, NINJ2, NKG7, NLRC3, NLRC5, NLRP1, NLRP3, NMI, NOD2, NOXA1, NPEPL1, NPIPA1, NPIPA5, NPIPB4, NPL, NRROS, OGFR, ORAI3, OSCAR, OSTF1, OXER1, P2RX1, P2RX7, P2RY13, PAM16, PARP10, PARVG, PBX2, PCED1B, PGS1, PHF11, PHF21A, PHYKPL, PIGG, PIK3AP1, PIK3CD, PIK3IP1, PIK3R5, PILRA, PILRB, PLA2G6, PLAAT4, PLBD1, PLCB2, PLEK, PLEKHO1, PLEKHO2, PLSCR3, PNKP, POLM, POLR2J3, POU2F2, PPM1M, PPP1R18, PRAM1, PREX1, PRF1, PRKCD, PRKD2, PRPF40B, PRSS53, PSD4, PSMB10, PSMB8, PSMB9, PSTPIP1, PTAFR, PTGER2, PTGIR, PTK2B, PTPN18, PTPN6, PTPN7, PTPRCAP, PTPRE, PYCARD, PYROXD2, QPCT, QTGAL, RAB24, RAB27A, RAB37, RAB43, RAB4B, RABEP2, RABL2A, RAC2, RASA3, RASAL3, RASGRP2, RASGRP4, RASSF2, RASSF3, RASSF5, RCSD1, RELT, RENBP, RGL2, RGL4, RGS14, RGS19, RHBDF2, RHOG, RIN3, RIPK3, RNASE6, RNASEK, RNASET2, RNF166, RNF207, RNF31, RPS6KA1, RTP4, S100A12, S1PR4, SAMHD1, SAMSN1, SAPCD1, SASH3, SBNO2, SCARF1, SCIMP, SEC31B, SECTM1, SELL, SELPLG, SEMA4A, SEMA4D, SFI1, SGSH, SH2D2A, SH2D3C, SH3BGRL3, SH3BP1, SH3BP2, SH3TC1, SHFL, SHKBP1, SIGIRR, SIGLEC10, SIGLEC14, SIGLEC7, SIGLEC9, SIPA1, SIRPB2, SLC11A1, SLC12A9, SLC15A3, SLC25A45, SLC27A3, SLC35E2B, SLC37A2, SLC45A4, SLC49A3, SLC8B1, SLC9A8, SMAP2, SNAP23, SNX10, SNX20, SPATA13, SPI1, SRGN, STAB1, STARD5, STAT2, STAT5B, STAT6, STK10, STRADA, STRADB, STX11, STX16, STXBP2, SULT1A1, SYK, SYTL1, SZT2, TAGAP, TAP1, TAPBP, TAPBPL, TASL, TBC1D10C, TBC1D22A, TBXAS1, TCF7, TCIRG1, TEP1, TEPSIN, TGFB1, THEMIS2, TIPE2, TLE3, TLR2, TLR4, TMC6, TMC8, TMCO6, TMEM106A, TMEM140, TMEM175, TMEM234, TMEM273, TMEM44, TMEM71, TMEM91, TNFAIP2, TNFAIP3, TNFRSF14, TNFRSF1B, TNFRSF25, TNFSF12, TNFSF13B, TNFSF14, TNFSF8, TNK2, TPCN2, TRADD, TRAF3IP3, TRAPPC14, TRERF1, TREX2, TRIM21, TRIM25, TSNARE1, TTLL3, TUBGCP6, TYK2, TYMP, TYROBP, U2AF1L4, UAP1L1, UBA7, UCN, UNC119, UNC13D, UNC93B1, USF1, USP35, USP4, UVSSA, VASP, VENTX, VMAC, VPS9D1, VSIR, WAS, WASHC1, WBP1, WDFY4, WIPF1, XPO6, YJU2B, YPEL3, ZAP70, ZBTB48, ZFTRAF1, ZGLP1, ZGPAT, ZNF117, ZNF133, ZNF276, ZNF333, ZNF467, ZNF76, ZNF83, ZNF839, ZNF862, ZRSR2, ZXDC
Column: mmc4.xlsx-Bloodvessel_UP-Gene_Symbol

Genes (661): A2M, ABCA10, ABCA6, ABCA9, ABCC9, ABI3BP, ABLIM1, ABLIM3, ABRA, ACADL, ACKR1, ACOT11, ACOX2, ACP3, ACSS3, ACTA2, ACTG2, ADAM33, ADAMTS1, ADAMTS15, ADAMTS5, ADAMTSL3, ADARB1, ADCY4, ADCY5, ADGRA2, ADGRD1, ADGRL2, ADGRL4, ADHFE1, ADSS1, AEBP1, AFAP1L1, ALDH1B1, ALOX15B, ANGPTL1, ANGPTL2, ANKH, ANKRD29, ANKS6, ANTXR1, AOC3, APOD, APOLD1, AQP1, ARHGAP20, ARHGAP24, ARHGAP29, ARHGAP42, ARHGAP6, ARHGEF10, ARHGEF15, ARHGEF17, ARHGEF25, ARHGEF37, ARMCX1, ARMCX4, ASB2, ATOH8, ATP10D, ATP8B1, AUH, B3GLCT, BACE2, BCL2L2, BGN, BMPR1B, BNC2, BOC, BTC, C1QTNF1, C1QTNF3, C1QTNF7, C1R, C1S, C1orf21, C3orf70, C7, CAB39L, CACHD1, CACNA1C, CACNA1H, CALCRL, CALD1, CALHM5, CAPN3, CASQ2, CAST, CBX7, CCDC102A, CCDC149, CCDC8, CCDC9B, CCN4, CCN5, CD177, CD9, CDC14B, CDH11, CDH19, CDH2, CFAP126, CHRDL1, CHST6, CHSY3, CILP, CLIC4, CLIC5, CMYA5, CNN1, COL14A1, COL16A1, COL1A2, COL23A1, COL4A4, COL4A5, COL4A6, COL5A1, COL5A2, COL5A3, COL6A1, COL8A1, COL8A2, COLEC12, COLQ, COPZ2, CPNE4, CPXM2, CRISPLD2, CRTAP, CSGALNACT1, CSPG4, CSRP1, CSRP3, CTF1, CTSF, CXCL12, CYBRD1, CYGB, CYP2U1, CYP4X1, CYTH3, CYYR1, DACT1, DCHS1, DCN, DDO, DDR2, DENND2A, DENND2B, DES, DIP2C, DIPK2B, DISP1, DIXDC1, DLL4, DMD, DMPK, DNAJB4, DNAJB5, DPT, DSTN, ECEL1, ECM2, EDNRA, EFEMP2, EFS, EGFLAM, EGLN3, ELN, EMCN, EMILIN1, EML1, ENO3, EOGT, EPHA3, EPM2A, EPN2, EPS8, ERG, EVA1C, EVC, EVC2, EXOC6B, F8, FAM110D, FAM114A1, FAM13C, FAM177A1, FAT4, FBLIM1, FBLN1, FBLN2, FBLN5, FBXL22, FBXO32, FERMT2, FGD5, FGF10, FGF7, FGFR1, FHL1, FIBIN, FILIP1, FITM2, FKBP9, FLNA, FMO2, FMOD, FOXP2, FOXS1, FRAS1, FSTL1, FXYD1, FYCO1, FZD1, FZD4, GALNT15, GARRE1, GAS1, GASK1A, GEM, GGT5, GGTA1, GHR, GLI3, GLT8D2, GPC6, GPD1L, GPR34, GRIP2, GRK5, GSN, GSTM5, GXYLT2, HECTD2, HEPH, HEYL, HFE, HHATL, HMCN2, HNMT, HOXD3, HSPA12B, HSPB3, HSPB6, HSPB8, HTRA3, IGF1, IGFBP7, IGSF3, IGSF9B, IL17RD, IL33, ILK, INMT, INPP5A, IRAG1, ISLR, ITGA1, ITGA10, ITGA7, ITGA8, ITGA9, ITGB1BP2, ITGBL1, ITIH5, JAM2, JAM3, JCAD, JPH2, KANK1, KANK2, KBTBD12, KBTBD13, KCNA5, KCNE2, KCNE4, KCNJ12, KCNJ8, KCNMB1, KCNT2, KCTD10, KDSR, KIAA0408, KIAA1217, KIAA1614, KIAA1671, KIAA1755, KIF13A, KIF1C, KIRREL1, KLF15, KLF9, KLHDC1, KLK2, KLK3, LAMA2, LAMA4, LAMB2, LAMC1, LARGE1, LDAF1, LDB2, LHFPL6, LIMCH1, LIMS2, LIPF, LMCD1, LMOD1, LMOD2, LPP, LRIG1, LRRN4CL, LTBP1, LTBP4, LUM, LURAP1, MAGI3, MAMDC2, MAN1C1, MAOB, MAP1LC3C, MAP3K20, MAP3K6, MATN2, MCAM, MCC, MEIS2, MEOX1, MFAP4, MGP, MLYCD, MMP23B, MOXD1, MPDZ, MPP3, MPPED2, MPZ, MRAP2, MRGPRF, MSRB3, MXRA5, MXRA7, MYH10, MYH11, MYL9, MYLK, MYOCD, NAV1, NDN, NEB, NEBL, NEK7, NEURL1B, NEXN, NFIB, NGF, NGFR, NHS, NID1, NKX3-1, NOTCH4, NPAS2, NPR2, NPR3, NRP1, NRP2, NTN4, NXPH3, NYNRIN, OBSCN, OGN, OLFML2A, OLFML3, OMD, OPHN1, OR51E2, OSR1, P2RX6, PABPC5, PACSIN3, PALLD, PALMD, PAM, PAMR1, PAPPA, PARD3B, PARM1, PARVA, PATJ, PBX1, PCDH18, PCDHB10, PCDHB11, PCDHB13, PCDHB15, PCDHB7, PCDHGA1, PCDHGA2, PCDHGA5, PCDHGA7, PCDHGB1, PCDHGB2, PCDHGB3, PCDHGB7, PCOLCE2, PCP4, PCSK7, PDE1C, PDE3A, PDE4DIP, PDE5A, PDE7B, PDGFD, PDGFRA, PDGFRB, PDLIM3, PDLIM5, PDZD2, PDZRN3, PDZRN4, PEAK1, PEBP4, PER3, PGC, PGM5, PGPEP1L, PHKG1, PHLDB1, PHYHD1, PI15, PI16, PID1, PKD2, PKIG, PLA2G5, PLA2R1, PLCB4, PLCXD3, PLEKHA4, PLEKHA5, PLN, PLPP1, PLPP7, PLSCR4, PMEPA1, PODN, POGLUT3, POPDC1, POPDC2, PPARGC1A, PPFIBP1, PPP1R12B, PPP1R14A, PPP1R3C, PPP1R3G, PPP2R3A, PRDM11, PRDM6, PRELP, PRICKLE1, PRICKLE2, PRIMA1, PRKAA2, PRKAG2, PRKG1, PRKN, PROS1, PRRX1, PRUNE2, PTGES3L, PTGFR, PTGFRN, PTGIS, PTP4A3, PTPN21, PTPRM, PXDNL, RAB12, RAB23, RAB9B, RAI2, RAMP2, RAMP3, RANBP3L, RAPGEF3, RARB, RASL12, RASSF9, RBM20, RBM24, RBMS2, RBMS3, RBPMS, RCAN2, RECK, REM1, RERG, RGS5, RHOJ, RHOQ, RILPL1, RNF150, RNLS, ROR2, RPS6KA6, RRAD, RTL3, S1PR3, SAMD4A, SAP30L, SASH1, SBSPON, SCARA5, SCN5A, SCN7A, SCUBE2, SELENOM, SELENOW, SEMA3C, SEMA5A, SEMA6D, SETBP1, SETD7, SFRP4, SGCA, SGCB, SGCD, SGCG, SH3BGR, SH3D19, SH3PXD2A, SH3PXD2B, SHROOM4, SLC14A1, SLC22A3, SLC24A3, SLC25A12, SLC25A30, SLC27A1, SLC2A4, SLC41A1, SLC45A3, SLC4A3, SLIT3, SLMAP, SMIM10, SMO, SMOC2, SMTN, SMTNL2, SNTA1, SNX33, SOD3, SORBS1, SORBS2, SOST, SOX13, SPARCL1, SPEG, SPRY1, SRPX2, SSC5D, SSPN, ST6GAL2, STARD13, STON1, STON1-GTF2A1L, STYXL2, SULF1, SUOX, SUSD5, SVEP1, SVIL, SYNC, SYNM, SYNPO, SYNPO2, SYTL4, TACC2, TACR2, TAGLN, TANC1, TBX20, TBXA2R, TCEAL3, TEAD1, TEAD3, TEK, TGFB1I1, TGFB3, TGFBR2, TGFBR3, THBS2, THSD4, TIMP2, TIPE3, TLN2, TMEM100, TMEM200B, TMEM204, TMEM47, TMTC1, TMTC2, TNNI3K, TNS1, TNXB, TPM1, TPM2, TRPC6, TSHZ1, TSHZ2, TSHZ3, TSPAN11, TSPAN18, TSPAN9, TSPYL5, TTC23, TTC28, TTN, TUSC1, TXLNB, UNC45B, USP53, VASN, VCL, VEGFD, VIPR2, VIT, VSTM4, WFDC1, WNT9A, WTIP, WWTR1, YAP1, ZBTB16, ZBTB47, ZBTB7C, ZCCHC24, ZDHHC15, ZFP2, ZFP3, ZFTA, ZNF112, ZNF135, ZNF300, ZNF329, ZNF362, ZNF366, ZNF423, ZNF436, ZNF454, ZNF471, ZNF532, ZNF615, ZNF662, ZNF704, ZNF846, ZNF853, ZSWIM5
Column: mmc4.xlsx-Bloodvessel_DOWN-Ensembl_Gene_ID

Paper: PMC6961210 (part 2 of 10)
